Paper: PMC11527428
Gene lists read by software from the paper's tables and supplementary files (Rummagene). Names were converted to human gene symbols, whatever the organism studied; row order is not kept.

Column: elife-87258.nxml-Table_1-Conserved_genes_in_human
Genes (10): ADORA2B CAPZA1 CAPZB CHMP1B CHMP3 FOS JUN KDR MMP14 STAM
